Source: Rummagene, which extracts columns of genes from supplementary tables. Genes are given as human symbols even where the study used another organism, and not in the table's order.

Genes (27): CASP8 TSPY1 ERCC5 IL13 MAPK1 EGFR CTSB VIM CYP1A2 JAK2 ERCC1 FGFR1 TYMS HBB AGTR1 ANGPT2 IL4 GAPDH TOP1 ERG KDR HLA-A MTOR FOXO1 BCL2 HBA1 AR
Column: ott-7-1441.nxml--Gene_name
Caption: designed with a maximum length of 100 bp. All primer sequences are listed in **Table 1**  List of all primer sequences used for amplification for relative chromosomal representation analysisMTORCASP8AGTR1VEGFR2IL-4IL-13HLA-AEGFRFGFR1CTSBANGPT2JAK2VIMHBBGAPDHERCC5FOXO1ERS2CYP1A2HBA1p53BCL2TYMSERCC1TOP1ERGMAPK1ARTSPY1

Paper: PMC4140239
